Paper: PMC3879985
Gene lists read by software from the paper's tables and supplementary files (Rummagene). Names were converted to human gene symbols, whatever the organism studied; row order is not kept.

Column: supp_evt201_Suppl.Material.pdf-27-EXO1
Caption: Supplementary Data
Genes (22): ATRX, HFM1, MEI4, MLH1, MLH3, MND1, MRE11, MSH2, MSH4, MSH5, MSH6, MUS81, PMS1, PSMC3IP, RAD1, RAD21, RAD50, RAD51, RAD52, REC114, REC8, SFR1
